Paper: PMC11474171
Gene lists read by software from the paper's tables and supplementary files (Rummagene). Names were converted to human gene symbols, whatever the organism studied; row order is not kept.

Column: ccr-24-0729_supplementary_tables_s1-s12_suppts1-ts12.docx-0-Antigen
Genes (15): FOXP3 KLRB1 ENTPD1 KLRK1 CTLA4 LAMP1 ICOS IL7R KIR2DL1 CXCR4 CD4 NCR3 CD8A NCAM1 IKZF2
